Paper: PMC9068296
Gene lists read by software from the paper's tables and supplementary files (Rummagene). Names were converted to human gene symbols, whatever the organism studied; row order is not kept.

Column: ECAM2022-3641586.nxml--Target_names
Caption: binding affinity or a greater binding constant for the formation of the ligand-target complex. **Table 1**  The molecular docking binding affinities (kcal/mol) of core targets and their ligandsCASP3EGFRHSP90AA1SRCTNF
Genes (5): TNF SRC HSP90AA1 CASP3 EGFR
